Gene lists read by software from the paper's tables and supplementary files (Rummagene). Names were converted to human gene symbols, whatever the organism studied; row order is not kept.

Genes (1123): ABCA2 ABCB1 ABHD2 ABRACL ABTB1 ACAA1 ACAP1 ACER3 ACOX1 ACSL1 ACSL4 ACTB ACTN1 ACTN4 ACTR1A ACTR2 ADA2 ADAM15 ADAP2 ADGRE2 ADGRE5 ADISSP AGPAT3 AGTRAP AHCYL1 AHR AIF1 AKIRIN2 ALDH2 ALDH3B1 ALDOA ALOX5 ALOX5AP ALYREF AMFR AMPD2 ANAPC5 ANKRD36 ANPEP ANXA2 ANXA4 ANXA5 AOAH AP1B1 AP1S2 AP2A1 AP2S1 APC APLP2 APOBEC3A APOBEC3G APP AQP3 ARAP1 ARF5 ARHGAP27 ARID1A ARID3A ARL4C ARL5A ARMCX3 ARPC1B ARPC2 ARPC3 ARPC4 ARPC5 ARRB1 ARRB2 ASAH1 ASGR1 ATF7IP2 ATG16L2 ATG3 ATOX1 ATP11A ATP2B1 ATP5F1A ATP5F1B ATP5F1E ATP6AP2 ATP6V0A1 ATP6V0B ATP6V0C ATP6V0D1 ATP6V0E1 ATP6V1A ATP6V1B2 ATP6V1C1 ATP6V1F AUTS2 AZI2 B2M B3GAT2 BACH1 BASP1 BAZ1A BAZ2B BCKDK BCL2 BCL2A1 BCL6 BICDL1 BLOC1S1 BLVRA BLVRB BMP2K BNIP2 BRI3 BRWD3 BST1 BST2 BTF3L4 BTG1 BTK C19orf38 C1orf162 C3AR1 C5AR1 C9orf72 CALHM6 CALM1 CALM2 CALML4 CAMK1 CAMK4 CAMKK2 CANX CAP1 CAPG CAPNS1 CAPZA2 CARD16 CARD19 CARS2 CASP1 CAT CCDC32 CCDC50 CCDC88A CCL5 CCPG1 CCR1 CCR6 CCS CD14 CD163 CD1D CD2 CD300E CD300LF CD302 CD33 CD36 CD37 CD3D CD3E CD3G CD4 CD40LG CD55 CD6 CD68 CD69 CD7 CD74 CD81 CD86 CD8A CD8B CD93 CD96 CDA CDC42 CDK2AP1 CDK2AP2 CDKN2C CEBPA CEBPB CEBPD CEBPG CELF1 CEP170 CFD CFH CFP CHCHD7 CHMP3 CHMP4B CHMP5 CHP1 CHST15 CIAO1 CIAO2A CIITA CISH CLEC12A CLEC2D CLEC4A CLEC4E CLEC7A CLINT1 CLTA CMIP CMSS1 CMTM6 CNDP2 CNPY3 COLQ COMT COP1 COPB2 COPZ1 CORO1C COTL1 COX5A COX6B1 COX8A CPD CPPED1 CPVL CR1 CREB5 CREG1 CRTAP CSF1R CSF2RA CSF2RB CSF3R CSGALNACT2 CST3 CST7 CSTA CTBP2 CTDSP1 CTNNA1 CTSB CTSD CTSH CTSL CTSS CTSW CTSZ CUX1 CX3CR1 CXCL16 CXCR6 CYB5R4 CYBA CYBB CYFIP1 CYLD CYP1B1 CYP27A1 CYRIA CYRIB DAP DAPP1 DAZAP2 DBNL DCP1B DDIT4 DDRGK1 DENND10 DENND3 DENND4B DENND5A DESI1 DHX9 DIAPH1 DICER1 DLD DMXL2 DNAJC13 DNAJC15 DNAJC4 DNAJC5 DNAJC7 DNTTIP1 DOCK5 DOHH DOK3 DPP4 DPYSL2 DRAP1 DST DUSP1 DUSP16 DUSP2 DUSP22 DUSP23 DUSP6 DYNLL1 E2F3 EFHD2 EGLN1 EHBP1L1 EIF3L EIF4A1 EIF4E2 EIF4EBP1 EIF5 EIF5A EIF6 ELOVL4 EMILIN2 ENO1 ENTPD1 ENY2 EOMES EP400 EPB41 EPB41L3 EPN1 ERBIN ERN1 ETFB ETS1 ETS2 EVI2A EVI2B EVI5 EVL EWSR1 EXOC1 EXOSC3 F13A1 F2R FAAP20 FAM120A FAM174C FAM32A FAM91A1 FAR1 FBP1 FBXL5 FCER1G FCGR1A FCGR2A FCGR3A FCGRT FCN1 FERMT3 FES FEZ2 FGD2 FGD4 FGL2 FGR FKBP11 FKBP1A FLI1 FLII FLNA FLOT2 FLT3LG FOS FPR1 FRY FTH1 FTL FUCA1 FUCA2 FYB1 GABARAP GAK GAPT GAS7 GASK1B GBP5 GCA GDI2 GIMAP7 GLIPR1 GLIPR2 GLRX GLTP GLUL GM2A GMPPA GNAI2 GNAQ GNB2 GNB4 GNG5 GNS GOLGA8B GPBAR1 GPCPD1 GPR171 GPS1 GRB2 GRINA GRK2 GRK3 GRN GSK3B GSN GSTM3 GSTO1 GSTP1 GTF3A GUSB GZMA GZMK GZMM H2AZ1 H3-3A HACD4 HADHA HAVCR2 HCK HCLS1 HCST HDAC9 HHEX HIF1A HIPK1 HK3 HLA-A HLA-C HLA-DMA HLA-DMB HLA-DPA1 HLA-DPB1 HLA-DQA1 HLA-DQB1 HLA-DRA HLA-DRB1 HLA-DRB5 HLA-F HM13 HMGN2 HMGN3 HMOX1 HNMT HOMER3 HOOK3 HOPX HRH2 HSBP1 HSD17B11 HSD17B4 HSP90AA1 HSPA1A HSPA6 HVCN1 IAH1 IER3 IER5L IFI16 IFI30 IFITM1 IFITM3 IFNAR1 IFNAR2 IFNGR2 IGFBP7 IGSF6 IKZF3 IL10RB IL13RA1 IL17RA IL18 IL18R1 IL18RAP IL2RG IL32 IL6R IL7R ILF3 IMPDH1 IPMK IQGAP1 IQSEC1 IRAK1 IRAK3 IRF5 IRF8 IRS2 ITGAM ITGAX ITGB2 ITM2A ITPK1 ITPRIPL2 JAK2 JDP2 JOSD2 JUNB KAT8 KCNE3 KCNQ1 KCTD12 KDM1B KDM3B KDM6A KIAA0232 KIAA0930 KIF2A KIF5C KLF10 KLF4 KLF7 KLHL18 KLRB1 KLRG1 KMT2A KPNA6 KPNB1 KRCC1 KYNU LAG3 LAMP2 LAMTOR1 LAMTOR2 LAMTOR4 LAPTM4A LAPTM5 LASP1 LAT2 LBH LCK LEF1 LFNG LGALS1 LGALS2 LGALS9 LILRA1 LILRA2 LILRA5 LILRB1 LILRB2 LILRB3 LIME1 LIMS1 LIPA LMO2 LPAR6 LPCAT2 LPGAT1 LRP1 LRRC25 LRRFIP1 LRRK2 LSP1 LST1 LTA4H LTB LTBR LY86 LY9 LY96 LYAR LYL1 LYN LYPLA1 LYSET LYST LYZ LZIC MACF1 MACROH2A1 MAF MAFB MAN2B1 MANBA MAP2K3 MAP3K1 MAP3K11 MAP3K2 MAP3K20 MAP3K8 MAPKAPK3 MARCKS MATK MBOAT7 MCOLN1 MCTP1 ME2 MED13L MEF2A MEF2C MEFV MEGF9 METRNL METTL9 MFF MFSD1 MGAT1 MGAT4A MGAT5 MGST1 MGST2 MIS18BP1 MKNK2 MNDA MOB1A MOGS MPEG1 MPP1 MPZL3 MRPL13 MRPL41 MRPS14 MRPS15 MS4A1 MS4A6A MS4A7 MSL3 MSN MSRB1 MSRB2 MT-ATP6 MT-ATP8 MT-ND2 MT-ND4 MT-ND4L MT-ND6 MTDH MTPN MTSS1 MX2 MYBL1 MYD88 MYL12A MYL6 MYO15B MYOF NAA38 NAAA NACC2 NADK NAGA NAGK NAIP NAMPT NANS NBEAL2 NBPF14 NCF1 NCF2 NCF4 NCKAP1L NCOA3 NCOA4 NCOR2 NCR3 NDUFA13 NDUFB2 NDUFS6 NDUFV3 NEDD1 NEO1 NEU1 NFAM1 NFE2 NICOL1 NINJ1 NLRP1 NLRP3 NME2 NOP10 NOTCH2 NPC2 NPDC1 NPL NPM1 NRG1 NRGN NUDT16 NUDT21 NUMB NUP214 NUP50 OAS1 OASL OAZ1 OCIAD2 ODF2L OGFRL1 OSBPL11 OSBPL8 OSCAR OXA1L P2RX7 P2RY13 P4HTM PABPN1 PACSIN2 PAK1 PARD6A PARP12 PARP8 PAXBP1 PAXX PBX4 PBXIP1 PCBP1 PDCD4 PDE4D PDHB PDK4 PDP1 PDPK1 PDXK PEA15 PECAM1 PELI1 PERP PFDN2 PGD PGK1 PGLS PHF20L1 PICALM PILRA PKM PLAUR PLBD1 PLCG1 PLEC PLEK PLEKHB2 PLEKHM1 PLEKHO1 PLEKHO2 PLIN2 PLSCR1 PLXDC2 PLXNB2 PNPLA2 POLD4 POLK POLR2G POMP POU2F2 PPM1A PPM1F PPP2R2B PPP2R5C PPP3R1 PPP4C PPP4R3B PPT1 PPWD1 PRAM1 PRDX3 PRELID1 PRF1 PRH1 PRKACA PRKCD PRKCH PRKX PRR13 PSAP PSMA4 PSMB3 PSMB6 PSMB7 PSMC1 PSMC4 PSMC6 PTAFR PTBP3 PTPN12 PTPN18 PTPN4 PTPN6 PTPRE PTTG1IP PYCARD PYGL QKI QSOX1 RAB10 RAB11FIP1 RAB14 RAB31 RAB32 RAB34 RAB3D RAB8A RAB8B RABGAP1L RAC1 RAD9A RAF1 RALB RAP1GAP2 RARA RASGRP1 RASSF2 RASSF4 RB1 RB1CC1 RBBP4 RBL2 RBM47 RBM8A RBP7 RCAN3 RELCH RESF1 RGS18 RGS19 RGS2 RHOA RHOB RHOG RHOQ RILPL2 RIN2 RIN3 RNASE6 RNASEK RNASET2 RNF10 RNF130 RNF144B RNF149 RNF181 RNH1 ROCK1 RORA RORC RPA3 RPL10 RPL13 RPL14 RPL17 RPL23A RPL24 RPL28 RPL3 RPL30 RPL41 RPL7 RPN1 RPS12 RPS15A RPS18 RPS19 RPS20 RPS21 RPS25 RPS27 RPS27A RPS29 RPS3 RPS5 RPS6KA4 RPS6KB2 RPSA RRAS RRBP1 RREB1 RTN3 RTN4 RXRA RYBP S100A10 S100A11 S100A12 S100A6 S100A8 S100A9 SAMD4B SAMHD1 SARAF SAT1 SCARB2 SCIMP SCNM1 SCPEP1 SDCBP SDF4 SDHB SEC11A SEC14L1 SECTM1 SEL1L SELL SEM1 SEMA4A SEPTIN1 SEPTIN7 SERF2 SERPINA1 SERPINB1 SERPINB6 SESN1 SETX SF3B2 SFT2D2 SGK1 SH2D1A SH3BGRL SH3BGRL3 SH3BP2 SHKBP1 SHTN1 SIGLEC10 SIRPA SIRPB1 SIT1 SKAP1 SKAP2 SLC11A1 SLC12A6 SLC15A3 SLC16A3 SLC24A4 SLC25A6 SLC2A6 SLC31A2 SLC38A1 SLC43A2 SLC66A2 SLC7A7 SLC8A1 SLCO3A1 SLFN11 SLFN5 SLIRP SMAD2 SMAP2 SMARCD2 SMCHD1 SMCO4 SMYD3 SNAP29 SNF8 SNRPC SNRPG SNX10 SNX17 SNX18 SNX27 SNX3 SOD2 SORL1 SOX4 SP140L SP3 SPECC1 SPG21 SPI1 SPINT2 SPOCK2 SPOPL SPTLC2 SQOR SRA1 SRGAP2 SRGN SSH2 STAB1 STAT2 STAT4 STAT6 STK17A STK38L STMN3 STOM STX11 STX6 STX7 STXBP2 SULF2 SULT1A1 SUPT4H1 SVIP SYK SYNE2 SYTL2 TACC3 TAGLN2 TALDO1 TARS3 TBC1D10C TBC1D4 TBC1D9 TBXAS1 TC2N TCF4 TCF7L2 TCIRG1 TESC TESPA1 TET2 TFEC TFRC TGFBI THAP7 THEMIS2 TIAM1 TIMM8B TIMP1 TIMP2 TIPE2 TKT TLE1 TLN1 TLR1 TLR2 TLR4 TLR8 TM9SF2 TMEM120B TMEM127 TMEM154 TMEM167A TMEM170B TMEM176A TMEM176B TMEM238 TMEM43 TMEM70 TMIGD2 TMOD3 TMPO TMSB10 TMSB4X TMT1A TNFAIP2 TNFRSF1B TNFRSF25 TNFSF13 TNFSF13B TNIK TOLLIP TOMM22 TOP1 TOR1AIP1 TP53 TPCN1 TPD52 TPI1 TPM3 TRAPPC11 TRAPPC5 TRAT1 TREM1 TRIM38 TRIM8 TRIOBP TRMT1 TRPS1 TSNAX TSPAN14 TSPO TSPYL2 TSTD1 TTC39C TTC9 TTYH3 TUBA1A TUT4 TXNDC17 TXNRD1 TYMP TYROBP UBA3 UBAC1 UBAC2 UBE2D1 UBE2E2 UBE2J1 UBE2K UBE2Q1 UBE2R2 UBE2Z UBXN7 UCP2 UNC93B1 UQCC2 UQCC5 UQCRFS1 USP15 USP22 USP3 USP32 USP34 USP4 VAMP3 VCAN VCL VMP1 VNN2 VPS26A VPS26C VPS35 VSTM1 WARS1 WAS WASF2 WASHC4 WDR1 WDR11 WDR83OS XBP1 YBX1 YBX3 YWHAG ZBTB7A ZDHHC7 ZEB2 ZFAND5 ZFC3H1 ZFHX3 ZFP36L1 ZFP36L2 ZFP90 ZFYVE16 ZMIZ1 ZNF106 ZNF276 ZNF385A ZNF467 ZNF570 ZSWIM6 ZYX
Column: pnas.2221007120.sd06.xlsx-MAIT-Unnamed_0
Caption: Dataset S06 (XLSX)  Click here for additional data file

Genes (571): ABHD5 ACRBP ADGRG3 AFF2 AKAP12 AKAP19 ALKBH7 ANAPC16 ANKRD28 ANKRD9 ANP32A ANXA3 ANXA5 AP1S2 APBB1IP APRT AQP10 ARF6 ARHGAP6 ARL4C ARL6IP1 ARL6IP4 ARLN ARPC2 ARPC3 ARRB2 ATP5IF1 ATP5MC2 ATP5MC3 ATP5ME ATP5MG ATP5MJ ATP5PD ATP6AP2 ATP6V0B ATP6V1F ATP6V1G1 BAX BEND2 BIN2 BLOC1S1 BPI BTF3 BZW1 C11orf58 C12orf57 C19orf33 C1orf162 C1orf56 CA8 CAPZA1 CAPZB CASP4 CAST CAVIN2 CBX3 CCNDBP1 CCT4 CD2 CD37 CD3D CD3E CD3G CD44 CD52 CD74 CD81 CD9 CHCHD10 CHCHD2 CHD1 CIB1 CIRBP CKLF CLC CLEC1B CLEC2B CLU CMTM5 CNPY2 COPS9 COX14 COX4I1 COX5A COX5B COX6C COX7A2 COX7A2L COX7B COX7C COX8A CSDE1 CSF1 CSF2RB CTSC CTSH CTSS CTTN CUTA CXCL5 DAB2 DBI DDT DDX46 DNAJA1 DOK2 DPP7 DRAP1 DUSP1 DYNC1H1 DYNLT1 EDF1 EEF1A1 EEF1B2 EEF1D EEF1G EEF2 EIF2S2 EIF2S3 EIF3E EIF3F EIF3G EIF3H EIF3K EIF4A1 EIF4A2 EIF4B EIF5 ELOVL7 ENDOD1 ENY2 ERH ERP29 FAM107B FANCC FAU FCGRT FGL2 FIS1 FKBP1B FOXP1 FXYD5 FYN GABARAPL2 GADD45GIP1 GATA2 GCSAML GDI2 GEN1 GIMAP1 GIMAP4 GIMAP5 GIMAP7 GLIPR1 GMFG GNG11 GNG5 GP1BB GP9 GPSM3 GSTK1 GSTP1 GTF2A2 GTF3A GUCY1B1 GYPC H2AC6 H2BC11 HADHA HCST HDC HEBP2 HERPUD1 HIGD2A HINT1 HLA-DPA1 HLA-DPB1 HLA-DRA HLA-DRB1 HLA-E HMGN1 HNRNPA1 HNRNPA3 HNRNPD HNRNPDL HNRNPF HNRNPH3 HPGD HRH4 HSP90AB1 HSPA5 HSPA8 HSPD1 HSPE1 ICAM3 IFI16 IFI30 IFNGR1 IKZF1 IL10RA IL32 IL3RA IL7R IMP3 ISG20 ITGA2B ITGB1 ITGB2 ITGB3 ITGB5 ITGB8 JMJD1C KIF5B KNL1 KRTCAP2 KTN1 LAMTOR5 LDHA LDHB LEPROTL1 LGALS1 LGALSL LIME1 LMAN2 LSM6 LSM7 LSM8 LSP1 LTB LTBP1 LY6G6F MAGOH MAP3K7CL MCL1 MCUB MEGF6 MGLL MICOS10 MICOS13 MIF MINDY1 MPIG6B MRPL20 MRPL33 MRPL51 MRPL52 MRPS21 MRPS24 MS4A2 MS4A3 MT-CO2 MT-CYB MT-ND1 MT-ND2 MT-ND4 MT2A MTURN MXD1 MYL6 MYL9 NACA NCOR2 NDFIP1 NDUFA11 NDUFA12 NDUFA13 NDUFA2 NDUFA3 NDUFAB1 NDUFB10 NDUFB2 NDUFB3 NDUFB4 NDUFB7 NDUFB8 NDUFC1 NDUFC2 NDUFS7 NDUFV2 NEDD8 NFE2 NICOL1 NLK NME2 NME3 NOP10 NOP53 NPM1 NSA2 NSD3 NUCLEOLIN OCIAD1 OSBPL8 OSTC OSTF1 PAIP2 PAK2 PARK7 PAXX PCBP2 PCNP PCSK6 PDGFA PDLIM5 PDZK1IP1 PEAR1 PEBP1 PET100 PF4 PF4V1 PFDN5 PGK1 PGLS PHB2 PKN2 PLA2G12A PLAAT4 PLP2 POLR1D POLR2J POLR2L PPBP PPIA PPP1R14A PPP1R14B PRDX1 PRDX2 PRELID1 PRKAR1B PRKAR2B PRNP PSAP PSIP1 PSMA7 PSMB1 PSMB6 PSMB8 PSMC5 PSME1 PSME2 PTGES3 PTGS1 PTPRC PYCARD PYURF RAB11A RAB27A RAB37 RAB44 RAB5IF RAB6B RABAC1 RACK1 RAD23A RAN RAP1A RAP1B RBIS RBM25 RBM3 RBPJ REPS2 RESF1 REX1BD RFLNB RGS16 RGS19 RNF11 RNF24 RNF7 RPL10 RPL10A RPL11 RPL12 RPL13 RPL13A RPL14 RPL15 RPL17 RPL18 RPL18A RPL19 RPL21 RPL22 RPL22L1 RPL23 RPL23A RPL24 RPL26 RPL27 RPL27A RPL28 RPL29 RPL3 RPL30 RPL31 RPL32 RPL34 RPL35 RPL35A RPL36 RPL36A RPL36AL RPL37 RPL37A RPL38 RPL39 RPL4 RPL41 RPL5 RPL6 RPL7 RPL7A RPL8 RPL9 RPLP0 RPLP1 RPLP2 RPS10 RPS11 RPS12 RPS13 RPS14 RPS15 RPS15A RPS16 RPS17 RPS18 RPS19 RPS2 RPS20 RPS21 RPS23 RPS24 RPS25 RPS26 RPS27 RPS27A RPS27L RPS28 RPS29 RPS3 RPS3A RPS4X RPS5 RPS6 RPS7 RPS8 RPS9 RPSA RSL24D1 RSRC2 RTRAF RWDD1 S100A10 S100A11 S100A4 S100A6 SAMHD1 SAP18 SARAF SEC11A SEC61B SEC62 SELENOF SELENOH SEPTIN2 SERBP1 SET SF3B1 SF3B6 SH3BGRL2 SIGIRR SIVA1 SLC25A5 SLC25A6 SLC45A3 SLFN5 SLIRP SMIM26 SNCA SNN SNRPB SNRPB2 SNRPD2 SNRPD3 SNRPE SNRPG SNX3 SOD1 SP100 SPARC SPCS1 SPCS2 SPI1 SPSB3 SPX SRI SRP14 SRSF3 SRSF7 SRSF9 SSBP1 SSNA1 SSR2 SSR4 SUB1 SUMO1 SUMO2 SYTL4 TAPBP TBC1D10C TBCA TBCB TCN1 TLE5 TMA7 TMBIM4 TMED9 TMEM14C TMEM258 TMEM40 TMEM59 TMSB10 TNFRSF14 TNFSF10 TOMM20 TOMM5 TOMM6 TOMM7 TP53INP1 TPT1 TRAM1 TREML1 TRIR TRMT112 TSC22D1 TSPAN33 TSPAN9 TTLL7 TUBB1 UBA52 UBE2D2 UBXN1 UBXN4 UFC1 UGP2 UQCR10 UQCRB UQCRFS1 UQCRQ USP49 UXT VAMP2 VAMP8 VDAC1 VDAC2 VIM VPS29 VPS35 WAS WASF3 XRN2 YBX1 YWHAB YY1 ZBTB34 ZFP36 ZFP36L2 ZNF706 ZNF768
Column: pnas.2221007120.sd06.xlsx-basophils-Unnamed_0
Caption: Dataset S06 (XLSX)  Click here for additional data file

Genes (1352): AAK1 ABCA2 ABCB1 ABHD17A ABI3 ACAP1 ACBD5 ACSL1 ACSL4 ACTN1 ACTN4 ADA2 ADAM15 ADAM8 ADAMTS1 ADAP2 ADD1 ADGRE2 ADGRE5 ADGRG1 ADGRG5 ADH5 ADI1 ADISSP ADPGK ADRB2 AGFG1 AGK AGPAT3 AHR AIF1 AKAP13 AKNA AKR1C3 ALDH2 ALDH3B1 ALOX5 AMPD2 AMZ2 ANAPC15 ANAPC16 ANKS3 ANPEP ANTKMT ANXA1 ANXA2 ANXA5 ANXA6 AOAH AP1S2 AP2B1 AP2S1 APAF1 APBA2 APLP2 APMAP APOBEC3A APOBEC3C APOBEC3G APP AQP3 ARAP2 AREG ARF6 ARGLU1 ARHGAP24 ARHGAP9 ARHGEF1 ARHGEF9 ARID3A ARID4B ARID5A ARK2C ARL4C ARMH1 ARPC1B ARPC3 ARPC5 ARPC5L ARRB2 ARRDC3 ASAH1 ASAP1 ASCL2 ASGR1 ATG16L2 ATG3 ATM ATP11A ATP1A1 ATP2B1 ATP2B4 ATP5F1E ATP5IF1 ATP5MJ ATP6V0A1 ATP6V0B ATP6V0C ATP6V0D1 ATP6V1A ATP6V1B2 ATP8A1 ATP8B4 ATRX AURKAIP1 AUTS2 B2M B4GALT1 B4GALT4 BACC1 BACH1 BANF1 BASP1 BAZ1A BBC3 BBLN BCAS4 BCL2A1 BHLHE40 BID BIN2 BIRC3 BLVRB BMP2K BNIP3L BRD2 BRI3 BSG BST1 BST2 BTG1 BTG2 BTK BTN3A1 BTN3A2 BTN3A3 BUB3 C11orf21 C12orf75 C19orf12 C19orf38 C1orf21 C1orf56 C3AR1 C5AR1 C9orf72 CALHM6 CALM1 CALM2 CALML4 CALR CAMK1 CAMK4 CAMTA1 CAPN12 CAPZA2 CARD11 CASP1 CASP8 CAT CBLB CCDC102A CCDC28B CCDC7 CCDC85B CCDC88A CCDC88C CCL3 CCL4 CCL4L2 CCL5 CCND2 CCND3 CCNI CCNY CCR1 CCR2 CCSER2 CD14 CD160 CD163 CD164 CD1D CD2 CD226 CD244 CD247 CD27 CD28 CD300A CD300E CD300LF CD302 CD320 CD33 CD36 CD38 CD3D CD3G CD4 CD40LG CD44 CD47 CD53 CD55 CD63 CD68 CD7 CD74 CD81 CD82 CD84 CD86 CD8A CD93 CD96 CD99 CDA CDC25B CDC42SE1 CDK17 CDK2AP1 CDK2AP2 CDKN1C CDKN2D CDV3 CEBPA CEBPB CELF2 CEP170 CEP78 CERS4 CFD CFL1 CFLAR CFP CHCHD10 CHMP3 CHP1 CHST12 CHST15 CHST2 CIAO2A CIITA CIMAP1B CIRBP CISD3 CKAP4 CLASP1 CLEC12A CLEC2B CLEC2D CLEC4A CLEC4E CLEC7A CLIC1 CLIC3 CLK1 CLN5 CLTC CMC1 CMTM6 CMTM7 CNN2 CNOT6L CNPY3 COA1 COLGALT1 COMT CORO1A CORO1B CORO1C COTL1 COX5B CPLANE1 CPNE1 CPPED1 CPVL CR1 CREB5 CREG1 CRTAP CSF1R CSF2RA CSF2RB CSF3R CST3 CST7 CSTA CSTB CTBP1 CTBP2 CTDSP1 CTNNA1 CTNNBIP1 CTSA CTSB CTSC CTSD CTSH CTSL CTSS CTSW CTSZ CUTA CX3CR1 CXCL16 CXXC5 CYB561D2 CYB5B CYB5R4 CYBB CYFIP1 CYFIP2 CYP1B1 CYP27A1 CYRIB CYSTM1 CYTH1 DAPP1 DAZAP2 DBI DBNDD2 DCXR DDIT4 DDX21 DDX5 DDX6 DENND10 DENND1B DENND2D DENND5A DESI1 DGKA DGKD DGKZ DHRS3 DHRS7 DIP2A DMXL2 DNAJC1 DNM2 DNPH1 DOCK5 DOK2 DOK3 DPYD DPYSL2 DRAP1 DSE DSTN DTNBP1 DUSP1 DUSP2 DUSP6 DYRK2 ECE1 ECH1 EDEM3 EEF1A1 EEF1B2 EEF1G EEF2 EFHD2 EHBP1L1 EHD1 EIF2A EIF2S3 EIF3E EIF3G EIF4A1 EIF4A2 EIF4B EIF4EBP1 EMILIN2 EMP3 ENPP4 ENTPD1 ENY2 EOMES EPB41L3 EPN1 ERBIN ERP29 ESYT2 ETS1 ETS2 EVI2A EVI2B EVI5 EVL F13A1 F2R FAM117A FAM120A FAM193B FAM199X FAM3C FAM43A FASLG FBXL5 FBXL6 FBXO22 FBXO6 FCER1G FCGR1A FCGR2A FCGR3A FCGRT FCN1 FCRL3 FCRL6 FGD2 FGD3 FGD4 FGFBP2 FGL2 FHL3 FKBP1A FLT3LG FOS FOXJ3 FPR1 FRAT2 FRMD4B FTH1 FTL FUS FXYD5 FYB1 FYN FYRD1 G6PD GAA GAB3 GABARAP GABARAPL1 GABBR1 GADD45B GAPDH GAPT GARRE1 GASK1B GATAD2A GBP4 GBP5 GCA GCHFR GDI2 GFOD1 GIMAP7 GK5 GLCCI1 GLIPR1 GLUL GM2A GNB2 GNB4 GNG10 GNG5 GNLY GNPTAB GNS GOPC GPALPP1 GPBAR1 GPCPD1 GPR155 GPR183 GPR65 GPR68 GPSM3 GPX4 GRB2 GRINA GRK3 GRN GSAP GSPT1 GSTK1 GSTO1 GTF3C1 GYPC GZMA GZMB GZMH GZMK GZMM H3-3B H4C3 HACD4 HAT1 HBA1 HCK HCLS1 HCST HDDC2 HDGFL3 HEBP1 HEBP2 HELQ HEXB HIBCH HIF1A HIGD2A HIPK1 HIPK3 HK3 HLA-A HLA-B HLA-C HLA-DMA HLA-DMB HLA-DPA1 HLA-DPB1 HLA-DQA1 HLA-DQB1 HLA-DRA HLA-DRB1 HLA-DRB5 HLA-E HLA-F HMCES HMGB1 HMOX1 HMOX2 HNMT HNRNPA2B1 HNRNPA3 HNRNPDL HNRNPH1 HOMER3 HOPX HOXB2 HRH2 HSBP1 HSD17B11 HSH2D HSP90AA1 HSPA5 ID2 ID3 IDI1 IDNK IDS IER2 IER3 IER5 IFI30 IFITM1 IFITM2 IFNAR1 IFNGR1 IFNGR2 IFT25 IGFBP7 IGSF6 IKZF2 IKZF3 IL13RA1 IL17RA IL18R1 IL18RAP IL2RB IL2RG IL6R IL6ST IL7R ILKAP IMMT IMPA2 ING1 INPP4A INPP4B IQGAP2 IRAK3 IRF1 IRS2 ITGAL ITGB7 ITM2B ITPRID2 IVNS1ABP JAK1 JAKMIP2 JAML JDP2 JMJD1C JUNB KANSL1 KAT6B KCNAB2 KCNE3 KCNK6 KCTD12 KDM1B KDM6B KDM7A KIAA0513 KIAA0930 KIFAP3 KLF12 KLF2 KLF4 KLHDC4 KLHL5 KLRB1 KLRC1 KLRC2 KLRC3 KLRC4 KLRD1 KLRF1 KLRG1 KLRK1 KRT10 KRTCAP2 KYNU LACTB LAIR1 LAIR2 LAMTOR1 LAMTOR2 LAP3 LAPTM4A LAPTM5 LASP1NB LAT LAT2 LAX1 LBH LDHB LEPROT LEPROTL1 LGALS1 LGALS2 LGALS3 LGALS9 LILRA1 LILRA2 LILRA5 LILRB1 LILRB2 LILRB3 LIMS1 LITAF LLGL2 LMO2 LNPEP LPAR6 LPCAT1 LPCAT2 LRP1 LRRC25 LRRK2 LST1 LTA4H LTB LTBR LY6E LY86 LY96 LYL1 LYST LYZ M6PR MACF1 MACROH2A1 MAF MAFB MAL MAN1A1 MAN2B1 MANBA MANF MAP2K2 MAP3K1 MAP3K11 MAP3K5 MAP4K4 MAPK1 MARCKS MARCKSL1 MATK MBD2 MBD5 MBOAT7 MBP MCL1 MCRIP1 MCTP1 MCTP2 MCUB MEF2C MEFV MEGF9 METRNL MEX3C MFSD1 MGAT4A MGST1 MIA2 MIB2 MICOS10 MIF MIS18BP1 MLC1 MLLT6 MMP23B MNAT1 MNDA MOB2 MOB4 MOSPD2 MPEG1 MPHOSPH9 MPP1 MRPS6 MS4A6A MS4A7 MSL3 MSN MSRB1 MSRB2 MT-ATP6 MT-CO1 MT-CO2 MT-CO3 MT-CYB MT-ND2 MT-ND3 MT-ND4 MT-ND4L MT-ND5 MTERF3 MVD MX2 MXRA7 MYADM MYBL1 MYC MYD88 MYL12A MYOF MYOM2 N4BP2L2 NAAA NAALADL1 NACA NADK NAGA NAGK NAIP NAMPT NAP1L1 NAPRT NCALD NCAM1 NCF1 NCF2 NCF4 NCKAP1L NCOA4 NCOR2 NCR1 NCR3 NDUFAB1 NDUFB2 NDUFB7 NDUFC1 NDUFS5 NDUFV1 NFAM1 NFATC2 NFATC3 NFE2 NFKBIZ NHERF1 NICOL1 NINJ1 NKG7 NLRC3 NME2 NMT2 NMUR1 NOL4L NOSIP NOTCH2 NPC1 NPC2 NPL NPRL2 NRG1 NRGN NSD3 NT5C NUB1 NUCB2 NUCKS1 NUCLEOLIN NUDT16 NUDT5 NUMB NUP214 OAS1 OAZ1 OAZ2 OFD1 OGA OGFRL1 OGT OPTN OS9 OSBPL11 OSBPL5 OSCAR OSTF1 OXA1L P2RY13 PA2G4 PABPC1 PABPC4 PAG1 PAIP2 PAK1 PAK2 PARK7 PARP15 PARP8 PASK PAXX PCED1A PCMTD1 PCNX4 PCSK7 PDCD4 PDCD7 PDE3B PDE4B PDGFD PDIA3 PDK4 PDPK1 PDXK PECAM1 PELI1 PFDN5 PFN1 PGD PGGHG PGK1 PGLS PHACTR2 PIK3CB PILRA PILRB PIM3 PIN4 PIP4K2A PIP4P2 PITPNC1 PKM PLAAT3 PLAAT4 PLAC8 PLAUR PLBD1 PLCB2 PLCG2 PLCL2 PLEC PLEK PLEKHA1 PLEKHF1 PLEKHG3 PLEKHO1 PLP2 PLXDC2 PLXNB2 PLXNC1 PMS1 PNN POFUT4 POLD4 POLE4 POLR1D POLR2K POLR2L POU2F2 PPA1 PPIL2 PPM1K PPM1L PPP1R18 PPP1R9B PPP2R2B PPP3CC PPT1 PRAM1 PRCP PRDM1 PRDX1 PRDX3 PREX1 PRF1 PRKACA PRKACB PRKCH PRMT1 PRMT2 PRPF38B PRR5 PRR5L PRRC2C PRSS23 PSAP PSMB10 PSMB9 PSME1 PTAFR PTGDR PTGDS PTPN12 PTPN22 PTPN4 PTPN7 PTPRA PTTG1IP PWWP3A PYCARD PYGL PYHIN1 QKI QPCT RAB31 RAB32 RAB37 RAB3D RAB8B RAB9A RAC2 RACK1 RALB RALGDS RAP1B RARA RASA2 RASAL3 RASGRP1 RASSF1 RASSF2 RASSF5 RB1 RBL2 RBM38 RBM39 RBM47 RBM8A RBP7 RBPJ RCAN3 RCN2 RCOR1 RFTN1 RGCC RGS10 RGS18 RGS2 RGS3 RGS9 RHOB RHOBTB3 RHOC RHOF RHOG RHOQ RICTOR RILPL2 RIN2 RNASE6 RNASEH2B RNASEK RNASET2 RNF115 RNF125 RNF13 RNF130 RNF141 RNF144B RNF149 RNF213 RNF24 RNH1 RORA RPA2 RPL11 RPL12 RPL13 RPL14 RPL18A RPL19 RPL22 RPL26 RPL28 RPL29 RPL30 RPL32 RPL34 RPL35A RPL36 RPL36A RPL39 RPL4 RPL5 RPL6 RPL8 RPL9 RPLP0 RPLP1 RPS12 RPS13 RPS15 RPS17 RPS18 RPS2 RPS23 RPS25 RPS26 RPS28 RPS3A RPS4X RPS6 RPS8 RPS9 RPUSD3 RRAS RRAS2 RTN3 RTN4 RUNX3 RXRA S100A10 S100A11 S100A12 S100A4 S100A6 S100A8 S100A9 S1PR5 SACM1L SAMD3 SAMD9 SAMHD1 SAMSN1 SAP30 SARAF SAT1 SCARB2 SCIMP SCML4 SCPEP1 SDCBP SDF2L1 SDF4 SEC14L1 SECTM1 SELENOM SEMA4A SEPTIN1 SEPTIN11 SEPTIN7 SERINC5 SERP1 SERPINA1 SERPINB6 SESN3 SET SGK1 SGTB SH2D1A SH2D1B SH2D2A SH3BGRL SH3BGRL3 SH3BP5 SHFL SHISA5 SHKBP1 SHTN1 SIDT1 SIDT2 SIGIRR SIGLEC10 SIGLEC7 SIPA1 SIPA1L1 SIRPA SIRPB1 SIRT2 SIT1 SKAP1 SLAMF7 SLC11A1 SLC15A3 SLC15A4 SLC24A4 SLC25A24 SLC25A37 SLC25A53 SLC25A6 SLC2A6 SLC31A2 SLC36A4 SLC38A1 SLC38A2 SLC39A10 SLC43A2 SLC6A6 SLC7A7 SLC8A1 SLFN12L SLFN13 SLFN5 SMAD7 SMAP2 SMARCE1 SMCO4 SMS SMURF2 SMYD3 SNN SNRK SNTB2 SNX10 SNX2 SNX27 SOCS1 SOD2 SORT1 SP4 SPI1 SPINK2 SPINT2 SPN SPON2 SPSB3 SPTSSB SRGAP2 SRGN SRSF11 SRSF9 SSBP3 SSR2 SSR3 SSX2IP ST6GALNAC6 STAB1 STAG2 STARD3NL STAT2 STAT4 STK10 STK17A STK26 STK39 STMN1 STMN3 STN1 STOM STX10 STX11 STX7 STXBP2 SULF2 SULT1A1 SUN2 SUSD3 SYK SYNE1 SYNE2 SYNGR1 SYNGR2 SYNRG SYT11 SYTL1 SYTL2 SYTL3 TACC3 TALDO1 TAP1 TAPBP TBC1D1 TBC1D10C TBC1D31 TBC1D4 TBC1D9 TBX21 TBXAS1 TC2N TCEAL8 TCF25 TCF7L2 TECR TERF1 TES TET2 TEX30 TFDP2 TFEC TGFB1 TGFBI TGFBR1 TGFBR3 THEMIS THEMIS2 THOC3 TIAM1 TIGIT TIMP1 TIMP2 TINF2 TKT TLE1 TLE4 TLE5 TLR2 TLR4 TLR8 TMC6 TMC8 TMCO1 TMED9 TMEM123 TMEM14C TMEM154 TMEM170B TMEM176A TMEM176B TMEM181 TMEM219 TMEM263 TMIGD2 TMPO TMSB10 TNF TNFAIP2 TNFRSF18 TNFRSF1B TNFRSF25 TNFSF10 TNFSF13 TNFSF13B TNFSF14 TNRC6C TOMM20 TOX TPP1 TPST2 TRABD TRABD2A TRAF3IP3 TRAF5 TRAPPC10 TRAPPC2 TRAPPC5 TRAT1 TREM1 TRIM52 TRMT1 TSC22D4 TSEN54 TSPAN2 TSPAN31 TSPAN32 TSPO TSPOAP1 TTC38 TTC7A TTYH3 TUBA1A TXK TXNIP TYMP UBA52 UBB UBE2D1 UBE2E3 UBE2F UBE2I UBE2Q2 UBR1 UBTF UBXN11 UCHL5 UCP2 UGCG UNC13D UNC93B1 UPF3A UQCRB USP15 USP28 USP3 USP9Y UTRN VAMP2 VAV3 VCAN VIM VMP1 VNN2 VPS16 VPS35 VPS37B VSIR VSTM1 WARS1 WAS WASHC4 WIPF1 XBP1 XCL1 XCL2 XRN2 YBX1 YBX3 YPEL1 YPEL2 YTHDC1 YWHAE YWHAQ ZAP70 ZBP1 ZBTB16 ZBTB44 ZDHHC20 ZDHHC7 ZFAND5 ZFP36L2 ZNF106 ZNF22 ZNF276 ZNF385A ZNF44 ZNF467 ZNF585A ZNF595 ZNF600 ZNF677 ZNF706 ZNF808 ZYX
Column: pnas.2221007120.sd06.xlsx-NK_cells-gene
Caption: Dataset S06 (XLSX)  Click here for additional data file

Genes (1250): AAK1 ABCD4 ABHD14A ABHD17A ABHD5 ACAP1 ACAP2 ACOX1 ACP1 ACSL1 ACSL4 ACTB ACTN1 ACTR2 ACTR6 ADA2 ADAM17 ADAP2 ADGRE2 ADI1 ADISSP ADK ADRB2 AGFG1 AGO4 AGPAT3 AHR AIF1 AKTIP ALDH2 ALDH3B1 ALOX5 ALOX5AP AMPD2 ANKRD36 ANKRD36B ANKRD36C ANKRD39 ANKRD49 ANPEP ANXA2R ANXA6 AP1B1 AP1S2 AP2A1 AP2M1 AP2S1 APAF1 APBB1IP APLP2 APMAP APOBEC3A APOBEC3D APOBEC3G APOBR APP AQP3 ARAP1 ARAP2 ARGLU1 ARHGAP24 ARHGAP27 ARHGDIB ARID1A ARID3A ARID5B ARL4C ARL6IP1 ARPC1B ARPC3 ARPC5 ARPC5L ARRB1 ARRB2 ASAH1 ASGR1 ATAD2 ATF4 ATF7IP ATF7IP2 ATG16L2 ATOSB ATOX1 ATP2B4 ATP5IF1 ATP6V0A1 ATP6V0B ATP6V0C ATP6V0D1 ATP6V0E2 ATP6V1B2 B2M BACH1 BASP1 BAZ2B BBLN BCL11B BCL2A1 BCL6 BDH2 BEX4 BID BIN1 BLOC1S4 BLOC1S6 BLVRB BMP2K BNIP3L BOLA3 BRI3 BRI3BP BST1 BTG1 BTK BTN3A1 BTN3A2 BUB3 C12orf57 C12orf75 C19orf38 C1orf162 C1orf21 C3AR1 C5AR1 C9orf72 CACUL1 CALHM6 CALM1 CALM2 CALML4 CALR CAMK1 CAMKK2 CAMTA1 CAPG CAPN2 CAPNS1 CAPRIN2 CAPZA2 CAPZB CARD16 CASP10 CASP8 CAST CAT CBL CBLB CCDC14 CCDC141 CCDC167 CCDC50 CCDC88A CCDC88B CCDC88C CCL3L1 CCL4 CCL4L2 CCL5 CCND2 CCNY CCPG1 CCR1 CCR4 CCR5 CCR7 CCSER2 CD14 CD163 CD1D CD2 CD247 CD27 CD300A CD300E CD300LF CD302 CD33 CD36 CD3D CD3E CD3G CD4 CD40LG CD47 CD5 CD53 CD55 CD6 CD68 CD69 CD81 CD84 CD86 CD8A CD8B CD93 CD96 CD99 CDA CDC25B CDC37 CDC42SE2 CDK2AP1 CDKN1B CDKN1C CDKN2A CDKN2D CEBPA CEBPB CEBPD CELF1 CENPC CEP57 CEP78 CFD CFP CHMP1B CHP1 CHST12 CHST15 CHURC1 CIAO2B CIB1 CIMAP1B CKAP4 CKLF CLDND1 CLEC12A CLEC2B CLEC2D CLEC4A CLEC4E CLEC7A CLIC1 CLIC3 CMC1 CMTM6 CNOT6L CNPY3 COMMD7 COMT COMTD1 COPA CORO1A CORO1C COTL1 COX6C COX7A2 CPEB4 CPPED1 CPQ CPVL CR1 CREB5 CREG1 CRTAM CRTAP CRYBG3 CSF1R CSF2RA CSF2RB CSF3R CST3 CST7 CSTA CTBP2 CTDNEP1 CTDSP2 CTLA4 CTNNA1 CTSA CTSB CTSC CTSD CTSH CTSL CTSS CTSW CTSZ CUTA CUX1 CX3CR1 CXCL16 CXCR3 CXCR6 CYBB CYFIP1 CYFIP2 CYP1B1 CYP27A1 CYRIA CYSLTR1 DAPP1 DAZAP2 DBI DBNL DDX24 DDX6 DEF8 DENND2D DENND3 DENND4B DENND5A DICER1 DMXL2 DNAJB1 DNAJC1 DNAJC4 DNAJC5 DNAJC9 DOCK5 DOK3 DPEP2 DPYD DPYSL2 DRAP1 DSE DST DTHD1 DUSP1 DUSP2 DUSP22 DUSP6 DZIP3 EAF2 EBP EDRF1 EEF1B2 EEF1G EEF2 EFHD2 EHBP1L1 EIF1AY EIF2S3 EIF3E EIF3L EIF4A1 EIF4EBP1 EMILIN2 ENTPD1 ENY2 EOMES EP300 EPB41 EPB41L3 EPC1 ERGIC1 ERICH1 ERLEC1 ERN1 ETS1 ETS2 ETV6 EVI5 EVL EZR F13A1 F2R FABP5 FAM107B FAM91A1 FAR1 FAS FASLG FBP1 FBXL5 FBXO44 FCER1G FCGR1A FCGR2A FCGR3A FCGRT FCHO2 FCN1 FES FGD2 FGD4 FGFR1OP2 FGL2 FGR FKBP15 FKBP1A FKBP5 FLOT2 FMNL1 FOS FOSL2 FPR1 FRAT2 FRMD4B FRY FRYL FTH1 FTL FXYD5 FYN GAA GABARAP GABARAPL2 GABBR1 GAPT GAS7 GASK1B GATAD1 GBP5 GCA GCLM GFUS GIMAP4 GIMAP5 GIMAP6 GIMAP7 GIMAP8 GLRX GLUL GM2A GNAI2 GNAQ GNAS GNB2 GNB4 GNG10 GNG2 GNS GOLGA4 GOLGA7 GPBAR1 GPCPD1 GPR171 GPR174 GPR183 GRAP2 GRB2 GRINA GRIPAP1 GRK3 GRK6 GRN GSAP GSN GSTK1 GSTP1 GTF2I GUK1 GYPC GZMA GZMH GZMK GZMM H1-3 H3-3A H4C3 HCK HCST HDAC1 HDAC9 HEBP2 HELLS HEXB HHEX HIF1A HINT1 HIPK2 HIPK3 HK3 HLA-A HLA-B HLA-C HLA-DMB HLA-DPB1 HLA-DRA HLA-E HLA-F HLTF HM13 HMGN1 HMOX1 HNMT HNRNPA1 HNRNPA2B1 HNRNPDL HNRNPLL HOMER3 HRH2 HSBP1 HSPA1A HSPA6 HSPA8 ICAM3 ICOS ID2 ID3 IDH2 IER2 IER3 IER5 IER5L IFI30 IFIT2 IFITM2 IFITM3 IFNGR2 IFT25 IGFBP7 IGSF6 IKZF3 IL10RB IL13RA1 IL17RA IL18 IL2RG IL32 IL6R IL6ST IL7R ILK IMP3 IMPA2 IMPDH1 IQGAP1 IQGAP2 IRAK3 IRF2BP2 IRF8 IRS2 ISCU ISG20 ITGA4 ITGAM ITGAX ITGB1BP1 ITGB2 ITGB7 ITK ITM2A ITM2B ITPRIPL2 JAK1 JAK2 JAKMIP2 JAML JARID2 JDP2 JUNB KCNE3 KCTD12 KDM6B KIAA0930 KIF21A KIF2A KIF3A KIZ KLF2 KLF4 KLF7 KLHDC4 KLRC4 KLRG1 KLRK1 KMT2A KYNU LACTB LAG3 LAIR2 LAMTOR1 LAP3 LAPTM4A LAPTM5 LAT LAT2 LBH LCK LEF1 LEPROT LEPROTL1 LFNG LGALS1 LGALS2 LGALS3 LGALS9 LILRA1 LILRA2 LILRA5 LILRB1 LILRB2 LILRB3 LIME1 LIPA LITAF LMAN1 LMO2 LMO4 LPAR6 LPCAT2 LRBA LRIF1 LRP1 LRRC25 LRRC58 LRRFIP1 LRRK2 LST1 LTA4H LTBR LY86 LY9 LY96 LYAR LYL1 LYN LYRM1 LYST LYZ MACF1 MACROH2A1 MAD1L1 MAF MAFB MAGED2 MAL MAN2B1 MANBA MAP3K1 MAP3K11 MAP3K2 MAP3K3 MAP4K1 MAPK14 MARCKS MATK MBOAT7 MCTP1 MCTS1 MCUB MED10 MED13L MEF2A MEF2C MEFV MEGF9 METRNL METTL23 METTL4 METTL9 MFSD1 MFSD6 MGAT1 MGST1 MIB2 MICU1 MIDN MKNK2 MLXIP MNDA MOB3A MON2 MPEG1 MPHOSPH8 MPP1 MRPL23 MRPL41 MRPS6 MS4A6A MS4A7 MSC MSRB1 MSRB2 MT-CO3 MT-ND1 MT-ND4L MT1E MT1F MT1X MT2A MTDH MTPN MTSS1 MX2 MXD1 MYADM MYBL1 MYC MYD88 MYL12A MYL12B MYO15B MYO1F MYO9B MYOF N4BP2L2 NAAA NACA NACC2 NADK NAGA NAGK NAIP NAMPT NANS NAP1L1 NBPF14 NCF1 NCF2 NCF4 NCKAP1L NCOA4 NCOA7 NCOR2 NDUFA13 NDUFB8 NDUFB9 NDUFC2 NEDD8 NELFCD NFAM1 NFATC2 NFE2 NFKBIA NFKBIZ NGLY1 NHERF1 NHSL2 NICOL1 NINJ1 NINJ2 NKG7 NLRC3 NLRP1 NLRP3 NME2 NME7 NMI NOP53 NOSIP NOTCH2 NPC2 NPL NRG1 NRGN NSMCE2 NUCB2 NUDT16 NUDT3 NUMB NUP214 NXF1 OAS1 OASL OAZ1 OCIAD2 OFD1 OGFRL1 OPTN ORAI2 OS9 OSBPL11 OSBPL8 OSCAR OST4 OXA1L P2RX7 P2RY10 P2RY13 PABPC1 PABPC4 PAK1 PARP1 PARP15 PARP8 PATL2 PAXX PBX4 PCBP2 PDCD1 PDCD4 PDE7A PDK4 PDLIM5 PDXK PEA15 PEBP1 PECAM1 PELI1 PFDN5 PFKP PFN1 PGD PGK1 PGLS PIAS1 PICALM PIK3AP1 PIK3R1 PILRA PIN1 PITPNC1 PKM PKN2 PLAAT4 PLAC8 PLAUR PLBD1 PLD3 PLEKHB2 PLEKHF1 PLEKHO1 PLIN3 PLSCR1 PLXDC2 PLXNB2 PLXNC1 PMS1 POLE4 POLR1H POU2F2 PPDPF PPIB PPP1R2 PPP1R35 PPP1R9B PPP2R2B PPP2R5C PPT1 PRAM1 PRDM1 PRDX2 PRELID1 PRF1 PRH1 PRKACA PRKACB PRKCB PRKCD PRKCH PRKCQ PRP4K PRPF38B PRR5 PRR5L PSAP PSIP1 PSMB8 PSMB9 PTAFR PTGES3 PTPN12 PTPN18 PTPN22 PTPN4 PTPN7 PTPRC PTPRE PTTG1 PTTG1IP PXN PYCARD PYCR2 PYGL PYHIN1 QKI QPCT QTMAN RAB10 RAB11FIP1 RAB24 RAB31 RAB32 RAB3D RAB5IF RAB8B RABAC1 RAC1 RAC2 RALB RAPGEF6 RARA RASAL3 RASGRP1 RASSF2 RASSF4 RBM23 RBM47 RBP7 RBPJ RCOR1 REEP3 RESF1 RFC1 RFTN1 RGCC RGL4 RGS1 RGS18 RGS2 RHOA RHOB RHOG RHOH RHOQ RILPL2 RIN2 RIN3 RIT1 RNASE6 RNASEK RNASET2 RNF130 RNF144B RNF149 RNF167 RNF19A RNF213 RNF24 RNF7 RNH1 RPL13A RPL21 RPL22 RPL26L1 RPL32 RPL36A RPL36AL RPL37 RPL37A RPL4 RPL7 RPLP0 RPLP1 RPRD2 RPS11 RPS13 RPS15A RPS16 RPS17 RPS2 RPS27 RPS3A RPS4Y1 RPS6 RPS6KA3 RPS8 RPS9 RRAS RRBP1 RSL1D1 RTN3 RTN4 RUNX3 RXRA S100A10 S100A11 S100A12 S100A4 S100A6 S100A8 S100A9 S1PR1 S1PR4 SAMD3 SAMHD1 SARAF SAT1 SATB1 SBF2 SCARB2 SCIMP SCPEP1 SDCBP SEC11A SEC14L1 SEC61A1 SECTM1 SELENOM SELL SELPLG SEMA4A SEPTIN1 SEPTIN6 SEPTIN7 SERP1 SERPINA1 SERPINB1 SERPINB6 SESN3 SF3B1 SGK1 SH2B3 SH2D1A SH2D2A SH3BGRL SH3BP2 SHFL SHKBP1 SHTN1 SIDT2 SIGIRR SIGLEC10 SIRPA SIRPB1 SIRPG SIT1 SKA2 SKAP1 SKAP2 SLA SLAMF1 SLAMF6 SLAMF7 SLC11A1 SLC12A6 SLC15A3 SLC16A3 SLC24A4 SLC25A37 SLC25A5 SLC25A6 SLC2A3 SLC2A4RG SLC2A6 SLC31A2 SLC36A4 SLC38A1 SLC40A1 SLC43A2 SLC4A7 SLC75A1 SLC7A6 SLC7A7 SLC8A1 SLCO3A1 SLF1 SLFN12L SLFN5 SMAD5 SMAP2 SMCHD1 SMCO4 SMIM14 SMIM26 SNN SNRPN SNTB2 SNX10 SNX2 SNX27 SNX3 SOD2 SON SORL1 SORT1 SOX4 SP1 SPART SPATA13 SPCS1 SPCS2 SPECC1 SPG21 SPI1 SPINT2 SPRING1 SPTLC2 SRGAP2C SRGN SRI SRSF2 SRSF5 SRSF7 SRSF9 SSH2 ST13 ST8SIA1 STAB1 STAMBPL1 STAT2 STAT6 STK17A STK39 STK4 STMN1 STMN3 STX12 STX7 STXBP2 SUB1 SULF2 SULT1A1 SUMO2 SUN2 SYK SYNE1 SYNE2 SYNGR2 SYNRG SYTL1 SYTL2 TAB2 TAGLN2 TALDO1 TAP1 TBC1D10C TBC1D9 TBX21 TBXAS1 TC2N TCF4 TCF7L2 TCIRG1 TECR TENT5A TENT5C TET2 TFEB TFEC TGFBI TGFBR3 THEMIS THEMIS2 TIAM1 TIGIT TIMP1 TIMP2 TIPE2 TK2 TKT TLE3 TLE5 TLN1 TLR1 TLR2 TLR4 TLR8 TMA7 TMED4 TMEM123 TMEM14B TMEM14C TMEM154 TMEM167A TMEM170B TMEM176A TMEM176B TMEM205 TMEM219 TMEM50A TMEM59 TMT1A TNF TNFAIP2 TNFAIP8 TNFRSF1B TNFRSF9 TNFSF10 TNFSF13 TNFSF13B TNFSF14 TNIK TOX TPI1 TPT1 TRA2B TRABD2A TRADD TRAF1 TRAF3IP3 TRAF5 TRAPPC2 TRAPPC5 TRAT1 TREM1 TRIM38 TRIM44 TRIM59 TRIM8 TRIOBP TRIR TRMT1 TRMT112 TSC22D3 TSEN54 TSPAN4 TSPO TSTD1 TTC14 TTC39B TTC7A TTN TUBA1A TUBA1B TUBA4A TULP4 TUT4 TXNDC9 TYMP TYROBP UBA52 UBASH3A UBE2D1 UBE2J1 UBE2R2 UBE2W UBL5 UNC119 UNC93B1 UQCRH USP15 USP3 VAMP3 VAMP8 VASP VCAN VCL VIM VMP1 VPS13A VSIR VSTM1 VTI1B WARS1 WASF2 WASHC4 WDR54 WDR74 WIPF1 XRN2 YBX1 YBX3 YPEL1 YPEL3 YWHAG YWHAQ ZAP70 ZBP1 ZBTB38 ZBTB7A ZDHHC7 ZEB2 ZFAND5 ZFHX3 ZFP36L1 ZFP36L2 ZMYM5 ZNF385A ZNF467 ZNF593 ZNF708 ZNF831 ZNF92 ZRANB2 ZYX
Column: pnas.2221007120.sd06.xlsx-effector_memory_CD8-Unnamed_0
Caption: Dataset S06 (XLSX)  Click here for additional data file

Paper: PMC10293805 (part 21 of 24)
